Paper: PMC1684251
Gene lists read by software from the paper's tables and supplementary files (Rummagene). Names were converted to human gene symbols, whatever the organism studied; row order is not kept.

Column: 1746-6148-2-34.nxml--Gene
Caption: was performed on the CD14, IFNαR, C3, NRAMP1, SOD, MCP-1, and IGFBP3 genes (Table **2**)  Primers, and gene accession number, annealing temperature, and product size for quantitative real-time PCR analysisGAPDHRPLPOCD14C3IFNaRNRAMP1SODMCP-1IGFBP3
Genes (7): SOD1, C3, IGFBP3, CD14, GAPDH, CCL2, SLC11A1
